Paper: PMC6582368
Source: Rummagene, which extracts columns of genes from supplementary tables. Genes are given as human symbols even where the study used another organism, and not in the table's order.

Column: fphar-10-00642.nxml--Cytokine
Caption: were collected at 24 hpi and used for determining the levels of cytokines ( **Table 2**)  Cytokine and metalloproteinase activation in HUVECs infected with PRVABC59 ZIKV and IBH30656 ZIKVIL1bIL-10IL-15IL-16CCL2CCL5bFGFG-CSFHGFLIFM-CSFPDGFbbCXCL1CXCL9CXCL11CXCL12
Genes (10): CCL2, CCL5, CXCL1, CXCL11, CXCL12, CXCL9, HGF, IL10, IL15, LIF
